Paper: PMC6892907
Source: Rummagene, which extracts columns of genes from supplementary tables. Genes are given as human symbols even where the study used another organism, and not in the table's order.

Column: 41598_2019_Article_54076.nxml--Gene
Caption: gene product interaction using these genes plus a selection of “core” AD-related genes (Table **4**)  “Core” AD genes compared to Li-influenced coding and snoRNA sequencesAPPBACE1ADAM9ADAM10ADAM17PSEN1MMEIDEMAPTGSK3BREST
Genes (11): IDE, MME, BACE1, PSEN1, ADAM9, GSK3B, APP, MAPT, ADAM17, REST, ADAM10
